Paper: PMC7810679
Gene lists read by software from the paper's tables and supplementary files (Rummagene). Names were converted to human gene symbols, whatever the organism studied; row order is not kept.

Column: 41439_2020_Article_133.nxml--Unnamed_0
Caption: Based on the annotation and interpretation of variants using InterVar, 8**2**  Detection of pathogenic variants and estimated carrier frequencies of 73 genes for bone dysplasiasOsteogenesis imperfectaBMP1LEPRE1CRTAPPPIBPLOD2SERPINH1FKBP10SERPINF1SEC24DWNT1CREB3L1SP7Hypophosphatemic ricketsDMP1ENPP1SLC34A3Metaphyseal dysplasiaPOP1SBDSMucopolysaccharidosisARSBGALNSGLB1GNSGUSBHSGNATIDUANAGLUSGSHOsteopetrosisCA2CLCN7FERMT3OSTM1PLEKHM1RASGRP2SNX10TCIRG1TNFRSF11ATNFSF11PyknodysostosisCTSKSpondylometaphyseal dysplasias (SMD)PCYT1AStickler syndrome, recessive typeCOL9A1Spondylocostal dysostosisDLL3HES7LFNGMESP2HypophosphatasiaALPLMucolipidosisGNPTABGNPTGEhlers–Danlos sydromeB4GALT7Chondroectodermal dysplasia (Ellis–van Creveld)EVCEVC2Acromesomelic dysplasia type Maroteaux (AMDM)NPR2Desbuquois dysplasiaCANT1XYLT1Spondylo-epi-metaphyseal-dysplasias (SEMD)DDR2MATN3RAPADILINO syndrome PolandRECQL4Metaphyseal anadysplasiaMMP13MMP9Antley–Bixler syndromePOROto-spondylo-mega-epiphyseal dysplasia (OSMED)COL11A2Diastrophic dysplasia (DTD)/ Atelosteogenesis type2 (AO2)SLC26A2Duggve–Melchior–Clausen dysplasia (DMC)DYMRAB33BDyssegmental dysplasia (Silverman–Handmaker type/Rolland–Desbuquios type)HSPG2Progressive peudorheumatoid dysplasia (PPRD; SED with progressive arthropathy)WISP3Asphyxiating thoracic dysplasia (ATD; Jeune)DYNC2H1WDR34IFT80IFT172IFT140WDR19TTC21BCraniometaphyseal dysplasiaGJA1Robinow syndromeROR2
Genes (45): CLCN7 CREB3L1 CRTAP DYNC2I2 ENPP1 EVC2 FERMT3 FKBP10 GALNS GLB1 GNPTG GNS GUSB HES7 IDUA IFT140 IFT172 IFT80 LFNG MATN3 MESP2 MMP9 NAGLU OSTM1 P3H1 PLEKHM1 PLOD2 PPIB RAB33B RASGRP2 SBDS SEC24D SERPINF1 SERPINH1 SGSH SLC34A3 SNX10 SP7 TCIRG1 TNFRSF11A TNFSF11 TTC21B WDR19 WNT1 XYLT1
